Paper: PMC5460038
Gene lists read by software from the paper's tables and supplementary files (Rummagene). Names were converted to human gene symbols, whatever the organism studied; row order is not kept.

Column: ncomms15637-s2.xlsx-WIPI1-Gene_Name
Caption: Supplementary Data 1Statistics and source data for Figure 1, 2, 4, 5, 6, 7, 8 and Supplementary Figure 1, 2, 3, 5
Genes (14): ABCF2, ATG16L1, CEP76, DNAJC9, DSP, EEF2, EIF1AX, EIF2A, EIF3D, ERC1, NUDC, PUS7, SEPTIN8, WIPI1

Column: ncomms15637-s2.xlsx-WIPI2-Gene_Name
Caption: Supplementary Data 1Statistics and source data for Figure 1, 2, 4, 5, 6, 7, 8 and Supplementary Figure 1, 2, 3, 5
Genes (33): ABCF2, ARHGEF2, ATG12, ATG16L1, ATG5, BAG2, CCT2, CCT3, CDK1, CMSS1, DNAJA1, DNAJC9, DSP, EZHIP, FXR1, HSD17B4, JUP, MAGEC1, MAGED1, MAGED2, MAP1B, MYO1C, NAGK, NUDC, PHAF1, PPP2R1A, RABGAP1, SRPK2, SUGT1, TCP1, USP9X, WIPI1, WIPI2

Column: ncomms15637-s2.xlsx-WIPI3-Gene_Name
Caption: Supplementary Data 1Statistics and source data for Figure 1, 2, 4, 5, 6, 7, 8 and Supplementary Figure 1, 2, 3, 5
Genes (48): ABRAXAS2, AP2A1, AP2M1, CALCOCO1, CDC42, CNN2, DCD, DNAJB1, DSP, EIF4A3, FAM135A, FXR1, G6PD, GBP1, HCFC1, HNRNPL, HNRNPR, KIF4A, KIF5B, KPNB1, LARP1, LDHAL6A, LGALS3BP, MAP7D1, MOV10, NRDC, PALLD, PHLDB2, PPP1CA, PRDX2, PTK2, RB1CC1, RBM26, SEC16A, SEC24B, SNRPD1, SRSF7, TBC1D5, THBS1, TSC1, TSC2, TXLNA, UBC, VASP, WDR45B, XPO7, YBX3, ZSWIM8

Column: ncomms15637-s2.xlsx-WIPI4-Gene_Name
Caption: Supplementary Data 1Statistics and source data for Figure 1, 2, 4, 5, 6, 7, 8 and Supplementary Figure 1, 2, 3, 5
Genes (51): ABCF2, AP2B1, ATG2A, ATG2B, BAG2, CACYBP, CAD, CCT2, CCT3, CCT4, CCT5, CCT6A, CCT7, CCT8, CNN1, CNP, DNAJA1, DNAJC7, DNAJC9, DYNLL1, EEF2, EIF1AX, FKBP4, FKBP5, FLNC, FXR1, HUWE1, MAGED1, MAGED2, MYO1C, NAA40, NUDC, OSBPL10, PLEC, PPM1G, PPP1CA, PPP2R1A, PPP5C, PRDX2, PRKAG2, SEPTIN8, SSC4D, STIP1, SUGT1, TCP1, TOMM34, TRIM32, USP9X, VBP1, WDR45, WIPI2
